Paper: PMC11633206
Source: Rummagene, which extracts columns of genes from supplementary tables. Genes are given as human symbols even where the study used another organism, and not in the table's order.

Column: KPSB_19_2439256.nxml-Table_4-Gene_name
Genes (8): AGT DHRS4 HACL1 MVK PEX19 PEX2 PXMP2 SOD1
